Gene lists read by software from the paper's tables and supplementary files (Rummagene). Names were converted to human gene symbols, whatever the organism studied; row order is not kept.

Genes (10): ACTA2, CCL2, COL1A1, COL1A2, IL1B, IL6, MMP2, TGFB1, TIMP1, TIMP2
Column: jci-134-166731-s136.xlsx-Fig_S1C-Unnamed_1; jci-134-166731-s136.xlsx-Fig_S1D-Unnamed_0

Paper: PMC10977981
